Paper: PMC3638713 (part 8 of 31)
Gene lists read by software from the paper's tables and supplementary files (Rummagene). Names were converted to human gene symbols, whatever the organism studied; row order is not kept.

Column: OTT-6-447-S4.xml.xls-t-test_p-value_threshold_0_01-Unnamed_66
Caption: Health. The fold changes of genes that were upregulated in cancer are also reported (**Supplementary Table 4**)  The fold change of genes that were upregulated in cancer
Genes (2321): PDLIM5, TOX4, LXN, ST6GAL1, CEP162, MAGEA2, ABCD4, CEP63, TSNAX, SDHD, LPP, BCAP31, DNMBP, EIF2B5, TGDS, HNRNPD, ERG28, CZIB, PRKCSH, CREBL2, EVC, CAPN1, RNF13, FNTA, MLLT11, ADRB2, GPS1, TSC22D1, BBC3, ZC4H2, SKP1, NPM1, EVL, HAUS5, ENPP2, BCS1L, CLPTM1, CFAP298, PEX3, RAD17, FCGR2C, NCF4, IMPDH1, GOLGA8H, CYP2A6, KDM3B, POLR2I, NASP, GPS2, SH3BP5, CYP26B1, ANKZF1, TPMT, HSPB1, XPA, SOCS5, TBCCD1, PNKP, PARP16, OARD1, ARMCX2, SMIM8, WDR11, CLK2, PPP1R3D, KCNN4, TBL1X, FASLG, FAM50A, WDR19, SMARCB1, LDAH, KMT2A, NOSIP, HSF1, F11R, C11orf71, PRMT2, KPNA4, CAPN3, ZNF428, TMEM106B, NT5C, YEATS4, INTS9, FASTK, TRIM44, POLE2, PARP3, PDGFD, SLC35E2B, SRSF11, WDR46, DNAJA3, WDR91, ZNF329, GOLGA8G, ATP11A, ELP1, GFOD1, PIP5K1C, RIOK2, TRAPPC12, TTC12, AGBL2, IL7, CUL5, ALPK3, ESPN, ANKRD28, SAFB, HTATIP2, MUS81, FKTN, MAEA, CDC25B, PSMB10, NUDT6, HNRNPA2B1, TBC1D17, PMS1, IFT70A, PPIE, CCDC106, CELSR3, ETHE1, TMEM230, IFT25, POLR2E, NAGPA, RERE, CNOT1, CATSPER2, SRSF7, CCSER2, GMFB, CLCC1, BBS1, HSD17B4, TCF12, UBE2E3, CDK9, RDX, SAFB2, EHBP1, TPCN1, SLC25A13, GNS, THYN1, AVL9, CXXC1, TMEM260, CACTIN, SETX, ASMTL, TNFSF4, GNG10, SYNRG, ATP6V1G2, TASOR, TNKS, TMEM70, MRPS11, ZNF471, CYFIP2, LRRC14, TBC1D22A, SMIM7, TTC31, SLC35E3, BTD, SAP18, SLC47A1, PEX5, RBM26, SFSWAP, UBL5, TM2D1, ATXN1, CCDC28A, DGLUCY, LIN37, PFDN5, ESYT1, LMAN2L, HMG20A, FBXO9, DERA, LANCL1, RBM48, SPOUT1, C6orf47, MAGEA2B, DPH1, CFLAR, RAD51C, ADO, VPS13C, TERF2, KLHL27, NBPF10, ZNF22, KCTD7, METTL3, KIR3DL2, USP21, NPC2, MKRN2, PRPSAP2, NPEPPS, MEN1, PATJ, VILL, NACA, INPP5F, KLHDC2, DAG1, DET1, ROR1, RIGI, IRF2, CRAT, MVP, ZNF93, PECAM1, DGKG, CABIN1, BDH1, GLS, TMEM268, UBTF, ENTR1, AGAP9, DMXL1, CMC4, ASXL2, STX6, LUC7L, VAMP2, SNUPN, ABR, ANP32E, ZMYND11, RAB31, TSPYL4, VWA8, UTP6, VPS8, RETREG2, VPS72, CHRM2, DUSP12, DNAJB4, SPG7, CNBP, SNX24, LIMS1, UPK1B, SKIC2, DNAJC13, ORC6, PBLD, UBR5, CTDSP2, SF3B2, MSH3, ZNF217, RRAGB, NIPSNAP1, ZNF506, FCF1, DMAC2, NCOR2, MPG, MAPK3, FCGR2A, PNN, HDDC2, DVL2, TRIM34, ZNF24, LUZP1, TIA1, PLCL2, ELOVL5, SPIDR, LY96, SDHAF1, TRMT1, PCM1, RHOC, FAM20B, CTNNBL1, LRRTM2, RTCB, ERP29, RAB13, RBMX2, TYW1, LONRF3, UBE2E1, RPL5, ACACB, PDSS2, PHIP, SMG8, CAP1, EXOSC8, RAB4B, CCNL2, KMT5B, GABARAPL2, H2AJ, TRRAP, H2BC3, VPS28, HOXA4, AP2A2, NUDT2, CASD1, MTO1, RAB9A, SLC38A6, RBM4B, TTC27, APBA3, TBX21, CBX7, LYRM2, TCP1, PAIP1, GIT2, CDKN1B, NPLOC4, AP2B1, PIN4, DOCK10, AMIGO2, BBS10, HMG20B, TCTN1, LTA4H, FAM53B, ABAT, PSMB5, CDC16, CERS2, TMEM267, GLO1, ZNF221, DCUN1D1, DNASE1L1, TBC1D31, CCNT2, XRCC1, RPS10, SECISBP2, GON4L, PBX2, PSMD12, SOX12, RPL6, PTPRE, NIPBL, VRTN, AKT1, GALNS, ERCC5, VPS45, SMAD6, ZNF85, ITGB1BP1, ATRX, DNAAF2, ZNF780B, DAPK3, SON, KAT8, INTS8, ST3GAL6, DENND10, AGAP6, AIRIM, KRT85, RRAS2, TGOLN2, IPO5, CUL4A, TNXB, CCL23, TPSAB1, USP39, LRRC8D, TTC9, NFYB, NBPF11, BCAS3, PRKCZ, PSPC1, SLC6A8, ANKHD1, FAM32A, UBE3B, DYNLT1, CDC123, DYNC1LI1, MT1F, HYI, TRIM6-TRIM34, HDAC2, TSPO, CACNB2, ARMCX6, SURF2, ARHGAP5, GSDMD, RPS27, BRIX1, METTL8, CAPN15, EPS8L2, IL11RA, TSR3, CLMN, RPL23, RPL4, TMEM120B, CHEK2, TMEM183A, ZNF638, SLC22A6, FAM8A1, PAK2, MAPK13, TCTN3, NEMP1, MCM5, SLC46A3, ATG12, FARS2, TNFAIP8, ARHGEF3, VAMP3, RPS3A, CLUL1, BAAT, BOLA1, RAB6A, PLA2G15, SETDB1, ZNF345, TAF9, RYR2, CUTC, TADA3, PRPSAP1, EHD1, CTSS, BACH2, PRKRIP1, EXOSC9, HMGN4, PLPBP, TFR2, NBPF9, PPAT, SFTPB, FAM111A, ECI2, CEBPD, DHDDS, ALAD, SCLY, MRPL34, ITM2A, SNX1, SPTLC1, MCM3AP, RBM19, INPP1, RAC2, MRPL9, RIOX1, S100PBP, IFT74, TFEB, BCL2, DNAJC16, DNAJC24, DNA2, UBN1, TRAF3IP3, UGCG, CHKB, GPBP1L1, XRCC2, MDN1, SLC75A1, NUDC, GATM, CIZ1, NEK3, MASP1, MAP3K5, ZMYND8, BMPR1A, CYFIP1, ADAM17, GCLC, EMC2, GGCT, FAM131B, TTLL1, ZP2, ADCY7, PPP2R5A, ZNF780A, NDUFB5, CAPN7, CDK5RAP3, ANAPC13, ADGRG3, CUTA, MEMO1, ALDH1A1, THOC5, SLC25A28, PLCXD1, LIAS, SIAH1, SCNM1, CD3D, IL5RA, PHF3, SCAF4, RNF113A, UCN, BAZ1B, SPIN2B, ARTN, MLC1, DGUOK, GALNT12, PEX7, KLF9, CD84, COL1A1, CC2D1A, MAN2A2, RBBP6, ARID5B, GATD3, BTN3A3, RPS6KC1, GTF2IRD1, TMT1A, BCKDHB, NAE1, ANGEL2, HSFX1, DPH5, MIEF1, ICAM5, USP13, MED7, NSUN5, BTN2A1, GBP2, RPL13A, ARAP1, CDIPT, ASPN, ZFP64, CNTNAP1, SRSF4, FPGT, FXR1, KIR3DL1, BABAM1, FRG1, FLT1, COMMD9, MARK3, JMJD7-PLA2G4B, CHTOP, KLHL22, MAP2K6, SELP, MAN1A2, MAT2B, SNAP23, CSDE1, EML2, APAF1, ANKHD1-EIF4EBP3, TRIM5, KCNJ18, ZNF23, MAGEF1, MOGS, MAPK1IP1L, PSMA7, RASA1, RANBP3, AGGF1, MCUB, RDH11, GTF2I, EPS15, TM7SF3, SLC23A2, DDB2, SIDT2, FIBP, CDKL3, GGPS1, GGA2, APOBEC3G, AZIN1, HCCS, CHMP7, PIGH, STK24, SOD1, CDK19, TRIP4, PDK2, OPN3, CTDSP1, ZBTB7A, CLN5, SLCO2B1, PABPN1, UNC50, UNC45A, TTC28, MED13L, VPS54, CASP4, TSEN34, ACSL5, CD24, LIPT1, NAGLU, STUB1, VNN2, UTP3, H2BC12L, RBM6, SNRNP27, REX1BD, TRD, SPG11, DIPK1A, KRIT1, EPM2AIP1, FMR1, SLC7A7, GAL3ST1, CEACAM3, MEX3C, FCGR2B, STAM, NPHP4, SYT17, TRIM52, SEC23A, RCAN1, PPP1R12A, ATP2C1, ZNF143, ZNF623, ATF2, LTBP3, TCEAL1, BCAS4, CSK, APOBEC1, PPWD1, PTPRO, STK25, SULT1A4, GRK2, BDH2, TEFM, SPIN2A, MRPS14, TMSB4X, SMARCAL1, UBXN2B, ZFR, CWF19L1, ADAMDEC1, TRMT1L, RER1, CDK12, RABEPK, FUS, TMF1, NAIP, PPP3CC, TCF4, ARHGEF2, AGAP4, CLEC2D, TBCC, RNF14, SIRT3, WDR37, FCGRT, CALD1, HSPA1L, SAPCD1, PPIAL4A, INTS12, PPP6R2, TNFRSF1A, UTP18, ST13, TPM1, MRPL33, ZSWIM8, HAUS7, FHIP2B, STX4, RBM3, SHANK2, VOPP1, TTI1, IQCB1, BST2, SENP3, LASP1, HLCS, SRPK1, SLC35A5, SUPT7L, BMP8A, GNRH1, TMEM80, NCKAP1L, B3GAT3, POLDIP3, SPEN, RSBN1, TBC1D3F, STAU2, ARID4B, P4HTM, CD53, SEC63, C2CD2, GOSR2, STX8, PTPN2, TRIOBP, SBF1, TLK1, ADISSP, YJU2B, SMYD2, TMEM186, METTL25B, GLT8D1, BTAF1, PIAS3, EOGT, HNRNPH1, ING2, C14orf93, C1orf56, OGT, UBR2, NEMF, SHLD2, SPECC1L, TRIM37, MCPH1, PARG, SIT1, LGTN, KANK1, MAST3, PTBP1, NCOA1, CCNG2, RNF130, PAXIP1, FANCL, CTNNA1, KAT2A, TMEM43, LSM4, ROCK2, THOC1, NPTN, GM2A, SMARCC2, ZNF529, FRMD8, VPS16, ARHGAP12, AK2, RFXANK, ABHD17A, MEF2D, TBC1D2B, GMPS, RRAS, SCAPER, CUL1, PREPL, APBB1, IFT20, SPTLC3, CDKN1C, HDAC9, NIF3L1, ABCB4, GOLPH3L, MRTFB, C2orf42, GTF2F2, ZBTB38, THAP11, RXYLT1, SEC31A, SSH1, BNIP3, ACBD3, ADD3, ARMCX5, NAA16, TUBB, NCF1, MOSPD2, RPL17, CNOT7, DCK, BICRAL, FBXL5, EFCAB14, CFDP1, METAP1, MTMR4, TUG1, ZNG1E, ARHGEF10L, NUP107, PHKB, E2F1, BCL11A, HTRA2, QTRT1, LIG1, ZNF302, RRP15, NCOA2, SERHL2, ACADM, GATAD2A, TDRD3, ZNF274, PTPN7, KYNU, PPP1R2, CNDP2, DOCK1, AMMECR1, AMY1C, BUB3, PEX1, PREP, AKTIP, ELOVL2, BAX, RAB11B, GLUD1, IK, PEX26, PPT2, DIDO1, ALDH5A1, NHLRC2, MNDA, HSD17B11, RMI1, RABL2B, AHNAK, UBE2I, ZMYM3, NXT2, ORAI3, MRPL39, DCAF8, NBR1, CRHR2, ATP2B2, RNF187, AGAP5, GNPDA1, MTHFS, ATP7A, ZNF74, SLC11A2, TRAK2, RSAD1, XYLT2, ATR, CBX1, TFAP2C, PSMB8, PTPN22, POGZ, UBA6, PRR14, KIDINS220, PEX19, ATP11B, SCAMP1, AXIN1, SPATS2L, LRP10, VGLL4, RBPJ, LSR, GPATCH1, DENND4C, FBXO41, DCAF1, GDI1, ZNG1A, CCNB1IP1, MTMR11, TTBK2, LSM14A, NMT1, MICU1, DUSP22, PRORP, ACLY, ATRN, POLR2J, RPS19, MTOR, TMCO6, PDCD2, RHOA, TM2D3, SPOCK3, CNOT4, FBXL15, MAOA, FBXW4, OGG1, TMEM222, MAP3K4, RLN2, VSIG10, CHMP4A, BICD1, PACS2, NDUFA10, VPS13B, PGGHG, G6PD, CEP97, MSH5, STAMBP, TUBG2, NPAS1, PYGO1, SP140, CSNK1E, SIRT7, HDAC1, RPS6, AMY1B, PTER, UGDH, PLAGL1, TMEM134, RALGAPA1, WSB2, DENND4B, ZNF580, TNK2, MCAM, C11orf21, RIC3, GABBR1, FOXD2, BSPRY, RPP38, ZNF227, AAMDC, MRPS27, CGRRF1, HNRNPC, CDK7, ZNF839, IL33R, RNF220, DXO, EPS8L1, CASP8AP2, MTMR3, C6orf62, SKP2, ERCC3, MAN2B2, CSNK2B, PNISR, HECTD3, NBPF12, LRRN2, ARL2BP, IDH1, PRRC2A, PCBD1, TMC6, YY1AP1, ZNF443, CBX3, QRSL1, RAP1A, EXOC1, DROSHA, GGA1, ZNF770, IL24, ARIH2, NUCKS1, ISCU, MED12, CDK5RAP1, KLF2, DNPH1, SEC62, CTDNEP1, WDR13, PTPRH, DEPP1, OLA1, UBE4A, TRMU, LCMT1, NME3, HK1, WASHC3, BIN2, ARHGEF9, CACYBP, RWDD3, PGAP3, NELFCD, TAP2, NAALADL1, ANKRD17, TIPRL, PI4KA, CCDC85B, C11orf16, GSTK1, UBE4B, LCK, LYRM9, DNAJC28, ANTKMT, AKR7A2, ZNF253, ZBTB40, RGS14, CAND2, MYH11, CEP68, TESPA1, MSL1, SPINT2, NKTR, ILF3, ANXA11, NAGK, ARL6IP4, CREBZF, METTL18, DCAF6, WDR82, GMPR2, H2AX, HPCAL1, OVOL2, SNX10, CMTR1, SNRNP35, ASTE1, C6orf120, UCP3, CEACAM1, ATRAID, TAF1A, PIBF1, NENF, HERC4, COX7C, C11orf58, ATG14, PPOX, HACD1, CCT6A, SEC23IP, NCKIPSD, ZNF211, CFAP410, MADD, ACTR5, ZFX, RTN4, CAMTA2, GAB1, STAP1, CD79B, NPEPL1, PCBP1, PFKM, GAB2, SF3A3, CYTH4, NCDN, MSN, TMEM41B, HSPA4, ZNF500, POU6F1, OSTM1, ZNF34, CASP1, DENND1C, ABCC1, MBD4, COPS6, GPX1, ZFYVE21, EHMT2, CMAS, CLTC, UBA2, ZNF813, ZNF671, ENGASE, GTF2H4, ECHS1, UNC93B1, TRAPPC3, ZFYVE26, ATP5MG, SNRPN, IFFO1, STK16, COPS5, COPS7A, SIPA1L1, TRAK1, ATP5MC2, PRKCB, ACYP1, NOP53, GRAMD1B, RNF43, IGFLR1, USP33, MAP3K7, ZNF174, N4BP2L2, CPNE3, STX16, CELF2, NIT1, PUM2, ACAD8, TDP2, PLA2G6, WDR83OS, PRPS2, CTC1, HEMK1, SUPT20H, INA, PUS1, AKAP8L, ANKRD40CL, CTBP1, MAD2L1BP, SUMO4, MZF1, RGS10, CIAO1, NUP205, PDLIM2, LRRFIP2, RPL21, POU2F1, RCN3, CEPT1, DTNA, FTO, POLI, PUM3, DNAJB12, ATOX1, ATP6V0E1, CHCHD3, TRIM27, ZNF688, DUS2, ANKRD10, EFNA4, PPP1CC, BAD, HNRNPDL, EMG1, CRBN, SNX3, VPS13D, AVPR1A, FBXW2, ZNF518A, SLC19A1, CEACAM21, FBXO28, QRICH1, PSMD4, SERPINF1, MAGED2, REV1, CNTRL, TOP6BL, CD2BP2, USP4, WDTC1, ASF1A, NFATC3, OXSM, C1QTNF3, RABGAP1L, SZT2, NBPF15, METTL16, TMPRSS15, SLC33A1, STK3, KHDC4, DOK1, RRAGA, OXLD1, SETD1A, ACTR6, CAPRIN2, MTM1, NOL7, ALDH6A1, ATXN2, PKN2, PNRC2, FCRL2, SLF2, DACT1, HMOX1, CARS2, TAX1BP1, MIA3, ETAA1, RLIG1, COLGALT1, DPY30, PRIM2, PHACTR2, ING1, ZNF266, BLNK, PTPRC, SETD4, SMAD2, DEFB4A, KIAA0753, HPS4, CLCN4, SYMPK, SKAP1, SUN2, FLAD1, CTSH, GMIP, RASSF1, POLR2B, PAXBP1, RYK, RPE, PDS5B, TGFBI, ATP2B4, AK1, DGAT1, ARID1A, CREB3L2, FANCE, SELL, MUC8, DENND2D, CCND3, ITGB3BP, CSAD, ALDH3A2, ELAC1, PTPN21, ZFPL1, TCL1B, FTL, ENOPH1, GATAD1, POLR3K, TMPO, ANKRA2, NEK9, CD63, TPST2, MED16, CYTH1, DHX57, ZRSR2, WASHC2C, E2F5, RESF1, PSME3IP1, ATP5IF1, AP4S1, BRD7, UQCR11, C1RL, IGSF3, NDUFA3, HACD2, NLRP1, CCDC69, NCLN, MBNL1, SPTLC2, SLC35D2, ZBTB17, NFATC2IP, PTPN18, ZNF337, ARF3, TCOF1, SOBP, PEDS1-UBE2V1, RC3H2, RAD54B, RGS6, CKAP4, FCMR, USP25, CDK14, RCOR3, SNRPA, TUT4, WNK1, SGPP1, PPIP5K1, MEF2C, EP400, ATF1, ZC2HC1A, ENPP4, LYRM1, EIF4E, ARFRP1, MID1, RAPGEF3, KDM1A, ANKMY2, FOXO1, NFYC, PTGES3, HNRNPA3, RBM5, ABCA5, NCOA3, NUMA1, ABHD14A, ZNF117, DVL1, REST, RPL24, BGN, LYSET, FIG4, DSC2, FGR, RASSF7, CPEB3, CTLA4, RBL2, TXLNA, ACVR1B, APH1B, WDR7, DMTF1, TCF3, SLC25A11, ZNF175, AKR1A1, GPHRA, AP4M1, PRIM1, ORC3, ARHGAP19, SESN1, LMNB2, FOXO4, NIT2, ZNF248, ARFGEF1, CCT4, COMT, PGS1, DPYSL2, ANKRD49, BABAM2, RHOBTB2, PHTF1, LIPA, RBM12B, RASGRF1, OAS1, RABL2A, PRRC2B, IDUA, SSB, ITPA, RABGAP1, SYK, RHOT1, ZNF83, NDRG3, ABCB7, SCP2, ARHGEF6, PTGER3, PEX11B, TRAPPC2, RNF167, TCP11L1, MAPKAPK3, DCTD, ZNF280D, HS3ST1, KRCC1, SHMT2, SNX5, LMBRD1, GTF3C3, DHX16, ZNG1B, SFXN3, UBQLN2, PIP4K2A, SRI, DGKA, PIGG, PLGRKT, POLM, NR2F6, GIT1, DDX18, PCBP4, PCYOX1, ARL2, AIF1, USP48, DNAJB6, GIN1, NAA40, CIITA, CKLF, TMA16, ATP2C2, CRYGA, NME7, CREBBP, SYNE1, CHD3, CDC42SE1, SUMO2, COX20, PFDN1, CHCHD7, GMFG, ACTL6A, NOL8, YEATS2, NR6A1, MAP2K2, RABIF, DFFB, UNG, HSDL2, ZMYM1, EIF4B, IFT27, APPL2, ACAA1, PFDN4, ZNF589, SULT1A3, ZCCHC8, CCDC92, TRIP11, VPS39, ZNF468, SNX17, MRPS28, POP5, EXOSC10, R3HDM1, SGMS1, TERF2IP, ZFTRAF1, FKBP1B, PYROXD1, EFHC1, ZNF292, DEK, C2orf68, ABHD3, VRK2, ABCA7, CYP2C9, PMPCB, TBC1D3, COQ6, CDC14B, RASGRP3, GSAP, OPRPN, KLC1, DDX49, CPSF1, LSM6, RHOT2, RPS9, AHSA1, ATG5, LOXL2, XPC, TNRC6B, MAVS, COL9A2, CEP41, KIF16B, BPGM, AIM2, ACTR1A, MEIS2, MDH2, RBM34, GARRE1, OSBPL2, HOXA7, GLYR1, SERPINF2, NUDT9, TLE4, MSANTD2, C1orf216, KCNJ12, ZNF32, AHCYL2, AP2M1, CCS, TPGS2, GYS1, IL10RA, CARF, MMRN2, ALDH1B1, MINPP1, KDM5B, REEP5, SFI1, MED23, FDFT1, RBM25, LPIN2, PRPF3, PTTG1IP, STXBP2, PFN2, RPRD2, GTF3C2, S100A8, ATF7IP, PIP4K2B, THPO, HHEX, ANP32B, CPNE1, UTP14C, BRWD1, RETREG3, ZMYM6, SNAPC2, RSRP1, LRCH4, DOP1A, FANCF, ARMH3, CSNK2A2, IKZF4, AP3B2, PDLIM7, GAS2, RAB14, SMARCE1, STX7, HNRNPA1, IGF2R, CUL4B, DUT, KDM3A, ATP1A3, CDH9, SLITRK5, CREG1, PTCD3, CASC3, CD8B, PGLS, TMA7, PIGN, TAF5L, HSPBAP1, LAMA2, SELENOW, ABCC10, SNURF, TCIRG1, UROD, CAMK1G, SDF2, LMO4, EDRF1, RNF126, SPG21, SPOP, CRYZ, TSC1, RPS12, DDX17, PTPN12, PSIP1, VPS33B, RNF146, MAPKBP1, CLCN6, LRRK1, RAB7A, SERINC5, TXNIP, VAT1, ALG6, RBCK1, HSF2, AMY2A, JRKL, NSMAF, RECQL, PITPNM1, ZNF106, TTF2, FYCO1, MYG1, MLH3, DICER1, DDX23, UPF3A, HNRNPH3, PURA, RPL15, ATP10D, LEF1, RNF6, CDK2AP2, RPAP3, MRPL46, RGP1, ING4, USP34, MYO6, DLGAP4, TNPO1, AP1G2, CENPF, PHKA2, PEDS1, ALOX5AP, DOCK9, RBM10, ZNF177, SLC8A1, PIAS2, PMS2, PYCARD, L3MBTL1, TFB1M, ITPR2, PTCD2, ITPK1, HAGH, MPHOSPH9, AKT3, KAZN, POT1, DELE1, DHPS, DNAJC15, MCCC1, VAMP1, ANAPC1, RETSAT, TMEM14A, KLHL9, PDS5A, PC, KIAA0040, MMS19, ARL6IP5, ZBED5, HAUS4, PPCS, APOBEC3F, WDR41, RANBP6, SPAG16, FUCA1, GTPBP2, ZDHHC6, JAK2, SMCO4, RNFT1, SLC25A12, MDFIC, C19orf53, SYNE2, DCLRE1C, INTS11, MPHOSPH8, SNRNP70, PRKACA, SYN3, PSMC6, NOP16, PAIP2B, PMM1, ACP1, TADA2A, CC2D2B, KNTC1, DSCC1, SGSM2, IRF3, DPM3, IMP3, PNPLA4, ZNF440, APPBP2, MED8, ELOVL1, DLG1, CDK10, GBP1, UIMC1, CHMP2A, ZNF75D, CCDC91, PTP4A2, CLIP1, IGFBP4, NAAA, STN1, DALRD3, CCN2, EIF4EBP3, CEP104, MDC1, RAB3GAP2, RAB5B, CAMKK2, SUN1, ZBTB14, HEATR6, GRHPR, MMP11, ENO2, AMY1A, CTSA, NQO1, P2RX2, MTRF1, KLF8, TBL1XR1, AIMP1, STAG1, SAXO6, MPV17, SUGP2, ATP5MJ, HMGN3, SP100, PNMA1, BBS9, OGA, PJA1, NUP210, TCTN2, GPLD1, OTUD3, FLI1, LEPROT, LSM2, APPL1, ZNF692, RPA1, TTN, DPEP2, STARD7, ZFC3H1, DUS4L, PIGV, KHDRBS2, VAMP4, RPS28, GAS6, TARDBP, CEP43, ASB1, LOC728392, KDM4A, LBH, POLH, NSUN6, FARP2, EIF4E2, ARPC3, ATP9B, TIMELESS, CD27, SP110, GTF3A, ZC3H11A, ABI1, STAMBPL1, NBAS, KIFBP, TSC22D4, GCOM1, DDX41, RTL8C, NOP14, GORASP1, TCL1A, SPTSSA, RALB, PLEKHF2, ZNF223, CCHCR1, ZNF573, MTAP, PHF21A, BCAT2, NAXD, KHDRBS1, ILRUN, LETMD1, TSPAN31, ZNF107, EXD3, NFE2L3, DDO, EBAG9, SUPT4H1, VPS35L, APBB1IP, COMMD3, LRCH3, STX10, UBE2Z, LONP2, CBR4, ZC3H14, UGP2, AGO4, PAAF1, RMND5A, SERPINI1, C2CD2L, RAC1, AIP, PLEKHB1, ZSCAN9, NEUROG1, POLR2J2, PPP2R1B, ARMC8, EXOSC7, NUP43, TRIM14, FOXG1, M6PR, ERCC1, ZNF84, ROCK1, MRNIP, BRD3, ASCC1, ABITRAM, SLC48A1, PCSK2, SNX27, RABEP2, MTERF4, PRR13, CASK, GLOD4, SFMBT1, CLDN6, UTP14A, RS1, MIS12, POLR2G, SH2B1, U2SURP, NPRL2, RING1, EIF4A2, SNCA, TMSB4Y, SLC16A5, MED13, PHKG2, ITSN1, AP3S2, IKBKB, HLF, CDC23, ZMYM4, FUZ, AGL, NBN, FMOD, STX2, PKN1, DHRS12, BMPR2, AMY2B, DAP3, XRCC4, PLIN3, MBD3, GADD45GIP1, ANKRD12, TPD52L2, SEMA4F, SDR39U1, HNRNPU, ARPC1B, PARP2, SLITRK3, DTWD1, WASF2, KIAA0586, CTSF, ARHGAP45, ZNF432, CLSTN1, UBE2D2, TRAPPC10, PLCG1, AGFG2, VTI1B, HIRA, FOXJ2, NMRK1, TIMM17A, OVCA2, AQR, WASHC2A, TMEM39B, ZNF668, CLASRP, NR2C1, SPSB3, AFTPH, TBC1D3C, SECISBP2L, HABP4, SH3GLB1, AIDA, LHFPL2, SNAPC5, ABCA6, TVP23B, DDHD2, CHI3L2, XCR1, LPGAT1, NDUFS7, TMEM131, OFD1, SRSF10, AKAP11, GOLGA2, CETN3, PHB1, ARHGAP44, CPT1B, CD200, MFSD12, SULT4A1, POLRMT, ANP32A, TRNAU1AP, WWC3, N4BP1, MAP3K9, SRSF1, MSL3, CDON, NPR2, TMEM63A, MNMIP1, SCCPDH, MACF1, IL17RC, DRAP1, CRYZL1, PRDX6, RBBP4, ZBTB20, SAP30L, RPS6KA1, ZNF768, FLII, MAPK11, GPHRB, HEBP2, METTL2B, SH3BGRL, AUP1, TBC1D5, TMEM131L, PMAIP1, PIH1D1, SLC25A24, CEP290, PKIA, MAP4, UBE2V1, BLTP2, ADAM28, C5, ZNF224, RASA4, SERTAD2, SRSF5, ADTRP, RAB33B, KIZ, CAMSAP1, MNAT1, SLC38A10, MGST3, SLA, STIP1, TMCC1, KIF13B, PARP4, PAPOLG, PRUNE1, PHF8, LAMTOR2, AZU1, SAP25, CHN2, PSMD11, ZC3H4, SRR, SDHAF3, BMI1, UQCC1, INPPL1, BLK, CDYL, FKBP8, WDR59, DPM2, CELF1, URI1, LYST, PIGF, C1orf174, RBM22, IDH3G, BTN3A2, PRP4K, RPS15, NISCH, RIPOR2, GPN3, NUP85, EIPR1, TMEM254, PAM16, ANKS1A, MBD1, MRFAP1L1, DEPDC5, SYNJ2BP, METTL9, SULT1A2, COX11, SLC25A36, CAMK2G, CARD8, UEVLD, FAM216A, GDI2, SPINT1, ZNF493, DOC2A, IDH3B, C2CD3, POLG2, MED24, ITGAX, H2BC5, CDH2, CLASP1, PDCD6IP, FUBP1, MATR3, NPVF, RPL23A, NFS1, SLC25A37, CELSR1, DGCR2, OSGEPL1, EGFL8, GABARAP, RNPEP, SCRIB, HSFX2, CD46, HEXIM1, TBC1D3H, SULT1A1, PATZ1, ZNF587, PTPN9, TRAF2, ZNF254, ZNF133, ARNT, MRPS31, CD19, GREB1, GCFC2, TSC22D3, STK26, CD6, NAT8, UCKL1, TRMT13, ARMC6, AKAP9, LCP2, PPP2R3C, CDC40, PBX3, WBP1L, DYRK4, LUC7L3, HDLBP, TRMT11, ZNF562, SEC31B, DCTN1, CEP192, ZBTB1, TFAP2B, TYK2, P3H4, GALT, CCDC71, PCMTD2, WDR6, DYNC1I2, MTMR2, UBAP2L, FBXW11, PIGC, TCEAL4, RANGRF, ARGLU1, UBE3A, NBPF8, HIVEP2, ZNF76, ANOS1, GOLGA5, LTN1, AHI1, MAX, MORC2, VAMP8, SIN3B, ZNG1F, BBS4, HLTF, PIK3C2A, SET, TEX261, AHCYL1, NF1, POLR3B, ENTPD4, FBXO7, SLC26A2, RRP9, NOL12, ZNF230, KRABD4, FAM149B1, MTSS1, OCRL, NUP160, MTDH, LILRB1, PPP1R11, PKNOX1, ATM, MFAP3, SSNA1, MPPE1, PTDSS1, MEAF6, S100A6, TTLL4, PCID2, ASCC3, EZH1, SLC14A1, MTIF2, RALGPS1, TBXA2R, EXOC7, ECHDC2, METTL4, TRMT112, IKZF1, DYNC2LI1, BTN3A1, ERLIN2, PCNX2, SPDEF, AKR7A3, EEF1A2, MYL10, SCRN1, COL7A1, ALMS1, TCAF1, PAPOLA, COIL, CCDC88A, ACAP2, AGPAT5, INTS3, LY75, THAP1, ANKRD27, RIC8B, CAD, PLA2G4B, MBOAT7, ORC4, TUT7, FASTKD1, KLHL21, PARN, CORO1B, TRAPPC2L, NGRN, LRFN4, PCNP, HIKESHI, APC, NT5C2, IGBP1, NSMCE4A, RBM8A, TAB2, CALCOCO2, JADE1, TBCB, ANKRD2, MORC3, TBC1D12, R3HDM2, WRAP73
